Source: Rummagene, which extracts columns of genes from supplementary tables. Genes are given as human symbols even where the study used another organism, and not in the table's order.

Genes (14): CCL19, CCL2, CCL20, CCL3, CCL4, CD274, CXCL1, CXCL10, CXCL2, IL10, IL2, IL6, IL6R, VEGFA
Column: 12967_2025_7378_MOESM2_ESM.docx-4-Cytokines

Paper: PMC12763878
